Source: Rummagene, which extracts columns of genes from supplementary tables. Genes are given as human symbols even where the study used another organism, and not in the table's order.

Genes (1035): A2M, A4GALT, ABCA3, ABCA6, ABCA8, ABCA9, ABCB1, ABCC9, ABI3BP, ACKR1, ACSS3, ACTA2, ACTC1, ACTG2, ADAM23, ADAM33, ADAMTS1, ADAMTS10, ADAMTS3, ADAMTS8, ADAMTS9, ADAMTSL1, ADAMTSL2, ADAMTSL3, ADCY2, ADCY5, ADD2, ADGRD1, ADGRL2, ADH1B, ADRB2, AFF3, AHNAK2, AKAP12, AKAP6, AKT3, ALDH1A3, ALDH1B1, ALKAL1, ALPK2, ALPK3, ALPL, AMOTL1, AMPH, ANGPT1, ANGPTL1, ANK2, ANKRD29, ANKRD35, ANKRD6, ANKRD65, ANO5, ANTXR2, ANXA6, AOC3, AOX1, APBB1, APLNR, APOD, APOLD1, AQP1, AR, ARHGAP20, ARHGAP23, ARHGAP24, ARHGAP28, ARHGAP31, ARHGAP6, ARHGEF10, ARHGEF15, ARHGEF17, ARHGEF25, ARHGEF26, ARL10, ARL4D, ARMCX1, ARMCX2, ARMH4, ASB2, ASPA, ASPN, ATOH8, ATP1A2, ATP1B2, ATP8B2, AVPR1A, B4GALNT1, BACH2, BAG2, BARX1, BCL6B, BDKRB1, BEND6, BEX3, BEX4, BHMT2, BIK, BMERB1, BMP6, BMPR1B, BNC2, BOC, BRME1, C11orf96, C14orf132, C16orf89, C1QTNF1, C1QTNF2, C1QTNF3, C1QTNF7, C3orf18, C3orf70, C4A, C4B, C7, CACNA1C, CACNA1H, CACNA2D1, CACNB2, CACNG4, CADM3, CALCRL, CALD1, CAMK1D, CAND2, CAP2, CAV1, CAV2, CAVIN1, CAVIN2, CAVIN3, CBX6, CCDC106, CCDC136, CCDC150, CCDC69, CCDC9B, CCL20, CCL21, CCM2L, CCNO, CD109, CD200, CD302, CD36, CD93, CDC42EP3, CDH13, CDH2, CDH5, CDK14, CDKN1C, CDON, CEP112, CEP126, CES1, CFH, CGNL1, CH25H, CHIC1, CHL1, CHRD, CHRDL1, CHRDL2, CHST1, CHST10, CHST15, CHST3, CILP, CKB, CLDN11, CLDN5, CLEC14A, CLEC1A, CLEC3B, CLIP3, CLIP4, CLMP, CLSTN2, CLU, CMYA5, CNN1, CNR1, CNRIP1, CNTN1, CNTN4, CNTNAP1, COL14A1, COL15A1, COL21A1, COL4A2, COL4A5, COL4A6, COLEC12, CORO2B, COX4I2, COX7A1, CPA3, CPE, CPED1, CPT1C, CPXM2, CRACR2B, CREB5, CRISPLD1, CRISPLD2, CRLF1, CRMP1, CRYAB, CSDC2, CSPG4, CSRNP3, CSRP2, CTF1, CTSF, CTTNBP2, CXCL1, CXCL12, CXCL3, CYBRD1, CYP1B1, CYP2U1, CYP7B1, CYS1, CYYR1, DAAM2, DACT3, DCBLD2, DCHS1, DCHS2, DCLK1, DCLK2, DDR2, DEGS2, DENND2A, DEPP1, DES, DGAT2, DGKG, DGKI, DHCR24, DIO2, DIPK2B, DIRAS3, DLC1, DLG2, DLG4, DMD, DMPK, DNAAF9, DNAJB5, DOCK11, DOCK3, DOK6, DPT, DPYSL3, DSEL, DTNA, DTX3, DYNC1I1, DYNC2H1, DYSF, DZIP1, EBF1, EBF2, EBF3, EBF4, ECM2, ECRG4, ECSCR, EDIL3, EDNRA, EDNRB, EFEMP1, EFHD1, EFS, EGR1, EGR3, EHD2, ELN, EMCN, EML1, ENOX1, EPHA3, EPHA4, EPHA7, EPHB6, EPN3, ERG, ETV1, EVC2, EYA4, F13A1, F2R, F2RL2, F2RL3, F8, FABP3, FABP4, FAM107A, FAM110B, FAM110D, FAM124A, FAM124B, FAM131B, FAM13C, FAM171B, FAM20C, FAM229B, FAT4, FAXC, FAXDC2, FBLN5, FBXL2, FBXL22, FBXL7, FBXO17, FBXO32, FERMT2, FEZ1, FGD5, FGF1, FGF14, FGF18, FGF2, FGF7, FGFR1, FHIP1A, FHL1, FHL5, FHOD3, FIGN, FILIP1, FILIP1L, FLNA, FLNC, FLRT2, FMO2, FMOD, FNBP1, FOSB, FOXD2, FOXF1, FOXF2, FOXP2, FREM1, FRMD6, FRZB, FUT2, FXYD6, FZD7, GABBR1, GALNT16, GALNT17, GAS6, GAS7, GASK1A, GASK1B, GEM, GFOD1, GFRA1, GHR, GJA1, GJA5, GJC1, GJC2, GLI1, GLI2, GLI3, GLIPR1, GLRB, GNAI1, GNAL, GNAO1, GNAZ, GNB4, GNG11, GNG7, GPBAR1, GPER1, GPM6B, GPR155, GPR161, GPR162, GPR173, GPRASP1, GPSM1, GPX3, GREB1, GREM1, GREM2, GRID1, GRIK5, GRIN2A, GSPT2, GSTM5, GUCY1A1, GUCY1A2, GUCY1B1, GYPC, HACD1, HACD4, HAND2, HAPLN1, HDGFL3, HDX, HEG1, HGF, HIF3A, HK2, HLF, HMCN1, HMCN2, HOPX, HOXA2, HOXA3, HOXA4, HOXA5, HPDL, HSD17B6, HSPA12A, HSPA12B, HSPA2, HSPB6, HSPB7, HSPB8, HSPG2, HTR2A, ID4, IGDCC4, IGF1, IGFBP4, IGFBP5, IGFBP6, IGSF10, IGSF9, IGSF9B, IL17RB, IL17RD, IL1R1, IL33, IL34, INMT, INSYN1, IQANK1, IQSEC3, IRAG1, ISL1, ISL2, ISLR2, ISM1, ITGA5, ITGA7, ITGA8, ITGA9, ITGB3, ITIH5, ITPR1, JAKMIP2, JAM2, JAM3, JHY, JPH2, KANK3, KCND1, KCNE4, KCNH2, KCNIP3, KCNJ8, KCNK3, KCNMA1, KCNMB1, KCNN3, KCNQ4, KCNS3, KCTD12, KCTD15, KDR, KIAA1614, KIAA1755, KIF3C, KIT, KL, KLF12, KLF8, KLHL29, L1CAM, LAMA2, LAMA4, LAMP5, LARP6, LAYN, LDB2, LDB3, LDLRAD4, LDOC1, LEPR, LGI2, LGI4, LHFPL6, LHX6, LIMS2, LMO3, LMOD1, LONRF2, LOXL4, LPL, LRCH2, LRRC17, LRRC2, LRRC56, LRRN2, LRRN4CL, LSAMP, LTBP1, LTBP3, LYNX1, LYVE1, MAGEE1, MAGEH1, MAGI2, MAMDC2, MAMLD1, MAN1C1, MAOB, MAP1A, MAP1B, MAP2, MAP6, MAP7D3, MAP9, MAPK10, MAPT, MARVELD1, MCAM, MCC, MCIDAS, MDFIC, MDGA1, MEF2C, MEIS1, MEOX1, MEOX2, MFAP4, MFSD2A, MGP, MICU3, MID2, MISP3, MITF, MKX, MMP16, MMP24, MMRN1, MMRN2, MN1, MOXD1, MPDZ, MPP2, MRGPRF, MS4A2, MSRB3, MTCL1, MUC13, MXRA7, MYADM, MYCT1, MYEF2, MYH10, MYH11, MYL9, MYLK, MYOCD, MYOM1, NAALADL1, NACAD, NALCN, NANOS1, NAV3, NBEA, NCALD, NCAM1, NCAM2, NCS1, NDN, NDNF, NECAB1, NEGR1, NES, NEXN, NFASC, NFATC4, NGFR, NHSL2, NIBAN1, NID1, NKD1, NKX3-2, NLGN2, NLGN4X, NMUR1, NNAT, NOVA1, NPR1, NPR3, NPTXR, NR2F1, NRP2, NRXN2, NRXN3, NTN1, NXN, NXPH3, OBSL1, OGN, OLFM1, OLFML3, OMD, OPLAH, OSBPL6, P2RY14, P3H2, PABPC4L, PAK3, PALD1, PALLD, PALM, PALM2AKAP2, PALMD, PAMR1, PAPLN, PBX1, PCBP3, PCDH17, PCDH18, PCDH7, PCDH9, PCDHB10, PCDHB11, PCDHB12, PCDHB4, PCDHB5, PCDHB7, PCDHGA2, PCDHGA6, PCDHGA9, PCDHGB5, PCDHGB6, PCDHGB7, PCDHGC3, PDE10A, PDE1A, PDE1B, PDE1C, PDE2A, PDE3A, PDE5A, PDE7B, PDE9A, PDGFD, PDGFRA, PDK4, PDLIM3, PDLIM4, PDLIM7, PDZD4, PDZRN3, PECAM1, PEG10, PEG3, PERM1, PGM5, PGR, PHLDA3, PHLDB2, PHYHD1, PHYHIP, PI16, PIEZO2, PINLYP, PKIA, PKNOX2, PLA2G4C, PLA2R1, PLAC9, PLAGL1, PLCL1, PLEKHA4, PLEKHG4, PLEKHH2, PLEKHO1, PLIN4, PLN, PLPP7, PLPPR4, PLSCR4, PLXNA4, PLXNB3, PNMA8A, PODN, POPDC1, POPDC2, PPP1R12B, PPP1R14A, PPP1R3C, PPP2R3A, PRDM5, PRDM6, PRDM8, PRELP, PREX2, PRICKLE1, PRICKLE2, PRIMA1, PRKAA2, PRKAR2B, PRKD1, PRKG1, PRKN, PRSS23, PRTG, PRUNE2, PSD, PTCH1, PTCH2, PTGER1, PTGER3, PTGES3L, PTGFR, PTGIS, PTN, PTPN13, PTPRD, PTPRM, PTPRS, PXDN, PYGM, PYGO1, RAB19, RAB23, RAB34, RAB3C, RAB6B, RAB9B, RAI2, RAMP1, RAMP2, RAMP3, RASD2, RASGRF2, RASIP1, RASL11B, RASL12, RASSF8, RBBP8NL, RBMS3, RBP1, RBP7, RBPMS2, RCAN2, RDX, RECK, REEP1, REEP2, RELN, REM1, RERG, RFTN1, RGMA, RGS2, RGS4, RGS5, RGS7BP, RGS9, RHOB, RHOBTB3, RHOJ, RHPN1, RIMKLB, RNF150, RNF180, RNF217, RNF223, RNLS, ROBO1, ROR1, ROR2, RORA, RRAD, RSPO3, RTL5, RTL8B, RUNDC3B, RUNX1T1, RYR2, RYR3, S1PR1, S1PR3, SACK1B, SACS, SALL2, SAMD11, SBSPON, SCARA3, SCD5, SCG2, SCG5, SCN1B, SCN4B, SCN9A, SCRG1, SCUBE1, SCUBE2, SDK1, SELE, SELENOM, SELP, SEMA3A, SEMA3C, SEMA3D, SEMA3G, SEMA6B, SEMA6D, SERPINE2, SERTAD4, SESN3, SETBP1, SFRP1, SGCA, SGCD, SGCE, SGIP1, SH2D3C, SH3RF3, SHE, SHF, SHISA3, SHISA4, SHISAL1, SHROOM4, SIX2, SLC10A5, SLC14A1, SLC16A2, SLC16A4, SLC16A7, SLC22A17, SLC24A3, SLC27A2, SLC2A4, SLC45A1, SLC4A11, SLC4A3, SLC8A1, SLCO2A1, SLCO4A1, SLIT2, SLIT3, SMAD9, SMARCA1, SMARCD3, SMIM10, SMO, SMOC2, SMPD3, SMTN, SNCA, SNCG, SNED1, SNRPN, SOBP, SOD3, SORBS1, SORBS2, SORCS2, SOWAHB, SOX15, SOX17, SOX18, SOX5, SOX7, SPARCL1, SPART, SPEG, SPON1, SRPX, SSBP2, SSC5D, SSPN, ST6GALNAC3, ST8SIA1, STARD10, STARD9, STEAP4, STK32B, STON1, STUM, SULT1C4, SV2A, SV2B, SVEP1, SVIL, SYN1, SYNC, SYNE1, SYNGR1, SYNM, SYNPO, SYNPO2, SYPL2, SYT11, TACR2, TAGLN, TAL1, TBX2, TBXA2R, TCEA2, TCEAL3, TCEAL7, TCF21, TCF4, TDRP, TEK, TENT5B, TESMIN, TFPI2, TFRC, TGFB1I1, TGFB2, TGFBR3, THBD, THBS4, THSD7A, TIE1, TIPE3, TLCD5, TLL1, TMCC2, TMEM100, TMEM108, TMEM121, TMEM130, TMEM150C, TMEM184A, TMEM200B, TMEM200C, TMEM45B, TMEM47, TMEM88, TMOD1, TMT1A, TMTC1, TNC, TNS1, TNS2, TNXB, TOX, TPBGL, TPM2, TPSB2, TRABD2B, TRIL, TRIM6, TRO, TRPC1, TRPS1, TSC22D3, TSHZ2, TSHZ3, TSPAN11, TSPAN18, TSPAN2, TSPAN7, TSPYL5, TTC28, TTLL7, TTYH2, TUB, TUBA1A, TUBB6, TUSC3, TYRP1, UCHL1, UNC5C, USP51, VAT1L, VLDLR, VSTM4, VWF, WASF1, WASF3, WFDC1, WNT9A, WSCD1, WTIP, WWTR1, YPEL1, ZBTB16, ZBTB20, ZC3H12A, ZCCHC24, ZDBF2, ZEB1, ZEB2, ZFHX4, ZFP28, ZFP82, ZFP92, ZFPM2, ZNF135, ZNF154, ZNF331, ZNF354C, ZNF366, ZNF382, ZNF385D, ZNF415, ZNF423, ZNF471, ZNF483, ZNF518B, ZNF521, ZNF568, ZNF569, ZNF570, ZNF577, ZNF626, ZNF660, ZNF662, ZNF677, ZNF71, ZNF790, ZNF853, ZNF880, ZSCAN18
Column: Table_5.xlsx-Table_S5_Turquoise_network_nod-fromNode
Caption: build a scale-free network, the power of β = 6 (scale free R2 = 0.8**5**)  Turquoise network nodes in WGCNA  Click here for additional data file

Genes (1134): A2M, A4GALT, AASS, ABCA1, ABCA3, ABCA6, ABCA8, ABCA9, ABCB1, ABCC9, ABI3BP, ACACB, ACKR1, ACKR3, ACSS3, ACTA2, ACTC1, ACTG2, ADAM23, ADAM33, ADAMTS1, ADAMTS10, ADAMTS3, ADAMTS6, ADAMTS8, ADAMTS9, ADAMTSL1, ADAMTSL2, ADAMTSL3, ADCY2, ADCY4, ADCY5, ADD2, ADGRD1, ADGRL2, ADGRL3, ADH1B, ADRB2, AFAP1L2, AFF3, AGPAT4, AHNAK2, AKAP12, AKAP6, AKT3, ALDH1A3, ALDH1B1, ALKAL1, ALPK2, ALPK3, AMOTL1, AMPH, ANGPT1, ANGPTL1, ANK2, ANKRD29, ANKRD35, ANKRD6, ANKRD65, ANO5, ANTXR2, ANXA4, ANXA6, AOC3, AOX1, APBA1, APBB1, APLNR, APOD, APOLD1, AQP1, AR, ARFGEF3, ARHGAP20, ARHGAP23, ARHGAP24, ARHGAP28, ARHGAP31, ARHGAP6, ARHGEF10, ARHGEF15, ARHGEF17, ARHGEF25, ARHGEF26, ARHGEF39, ARL10, ARL4D, ARMCX1, ARMCX2, ARMCX4, ARMH4, ASB2, ASPA, ASPN, ATOH8, ATP1A2, ATP1B2, ATP8B1, ATP8B2, AVPR1A, B4GALNT1, BACH2, BAG2, BARX1, BCL6B, BDKRB1, BEND6, BEX3, BEX4, BHMT2, BIK, BMERB1, BMP6, BMPR1B, BNC2, BOC, BRME1, C11orf96, C14orf132, C16orf89, C1QTNF1, C1QTNF2, C1QTNF3, C1QTNF7, C2orf72, C3orf18, C3orf70, C4A, C4B, C7, CA11, CACNA1C, CACNA1H, CACNA2D1, CACNB2, CADM3, CALCRL, CALD1, CAMK1D, CAND2, CAP2, CAV1, CAV2, CAVIN1, CAVIN2, CAVIN3, CBX6, CCDC107, CCDC136, CCDC146, CCDC150, CCDC3, CCDC69, CCDC9B, CCL20, CCL21, CCM2L, CCNO, CD109, CD200, CD302, CD36, CD93, CDC42BPG, CDC42EP3, CDCP1, CDH13, CDH2, CDH5, CDK14, CDKN1C, CDON, CDS1, CEP112, CEP126, CEP72, CES1, CFH, CGN, CGNL1, CH25H, CHDH, CHIC1, CHL1, CHRD, CHRDL1, CHRDL2, CHST1, CHST10, CHST15, CHST3, CHST7, CILP, CKB, CLCN2, CLDN11, CLDN5, CLEC14A, CLEC1A, CLEC3B, CLIP3, CLIP4, CLMP, CLSTN2, CLU, CMYA5, CNN1, CNR1, CNRIP1, CNTLN, CNTN1, CNTN4, CNTNAP1, COL14A1, COL15A1, COL21A1, COL23A1, COL4A2, COL4A5, COL4A6, COLEC12, CORO2B, COX4I2, COX7A1, CPA3, CPE, CPED1, CPQ, CPT1C, CPXM2, CRACR2B, CREB5, CRISPLD1, CRISPLD2, CRLF1, CRMP1, CRYAB, CSDC2, CSPG4, CSRNP3, CSRP2, CTF1, CTSF, CTTNBP2, CXCL12, CXCL2, CXCL3, CYBRD1, CYP1B1, CYP2J2, CYP2U1, CYP7B1, CYS1, CYYR1, DAAM2, DACT3, DCBLD2, DCHS1, DCHS2, DCLK1, DCLK2, DDR2, DEGS2, DENND2A, DEPP1, DGAT1, DGAT2, DGKG, DGKI, DHCR24, DHCR7, DIO2, DIPK2B, DIRAS3, DLC1, DLG2, DLG4, DMD, DMPK, DNAAF9, DNAJB5, DOCK11, DOCK3, DOK6, DPT, DPYSL3, DSEL, DST, DTNA, DTX3, DUSP1, DYNC1I1, DYNC2H1, DYSF, DZIP1, EBF1, EBF2, EBF3, EBF4, ECM2, ECRG4, ECSCR, EDIL3, EDNRA, EDNRB, EFEMP1, EFHD1, EFS, EGR1, EHD2, EHF, ELFN1, ELN, ELOVL5, EMCN, EML1, ENOX1, EPB41L4B, EPHA3, EPHA7, EPHB6, EPN3, EPS8L3, ERG, ETV1, EVC2, EXPH5, EYA4, F13A1, F2R, F2RL2, F2RL3, F8, FABP3, FABP4, FAM107A, FAM110B, FAM110D, FAM124A, FAM124B, FAM131B, FAM13C, FAM171B, FAM20C, FAM229B, FAT4, FAXC, FAXDC2, FBLN5, FBXL2, FBXL22, FBXL7, FBXO17, FBXO32, FERMT2, FEZ1, FGD5, FGF1, FGF14, FGF18, FGF2, FGF7, FGFR1, FHIP1A, FHL1, FHL5, FHOD3, FIGN, FILIP1, FILIP1L, FLNA, FLNC, FLRT2, FMO2, FMOD, FNBP1, FOXD2, FOXF1, FOXF2, FOXP2, FREM1, FRMD6, FRY, FRZB, FUT2, FUT4, FXYD6, FZD7, GABBR1, GADD45B, GALNT16, GALNT17, GAS6, GAS7, GASK1A, GASK1B, GCAT, GCHFR, GEM, GFOD1, GFRA1, GHR, GJA1, GJA5, GJC1, GJC2, GLI1, GLI2, GLI3, GLIPR1, GLRB, GLYCTK, GNAI1, GNAL, GNAO1, GNAZ, GNB4, GNG11, GNG7, GPBAR1, GPER1, GPM6B, GPR146, GPR155, GPR161, GPR162, GPR173, GPRASP1, GPSM1, GPT2, GPX3, GREB1, GREM1, GREM2, GRID1, GRIK5, GRIN2A, GSPT2, GSTM2, GSTM5, GUCY1A1, GUCY1A2, GUCY1B1, GYPC, HACD1, HACD4, HAND2, HAPLN1, HDGFL3, HDX, HEG1, HGF, HIF3A, HK2, HLF, HMCN1, HMCN2, HNF4A, HOPX, HOXA2, HOXA3, HOXA4, HOXA5, HPDL, HSD17B6, HSPA12A, HSPA12B, HSPA2, HSPB6, HSPB7, HSPB8, HSPG2, HTR2A, ID4, IGDCC4, IGF1, IGFBP4, IGFBP5, IGFBP6, IGSF10, IGSF9, IGSF9B, IL17D, IL17RB, IL17RD, IL1R1, IL33, IL34, INMT, INSYN1, IQANK1, IQSEC3, IRAG1, IRS1, ISL1, ISL2, ISLR2, ISM1, ITGA10, ITGA5, ITGA7, ITGA8, ITGA9, ITGB3, ITIH5, ITPR1, JAKMIP2, JAM2, JAM3, JHY, JPH2, KANK3, KAZALD1, KCND1, KCNE4, KCNH2, KCNIP3, KCNJ8, KCNK3, KCNMA1, KCNMB1, KCNN3, KCNQ4, KCNS3, KCTD12, KCTD15, KDR, KIAA1614, KIAA1755, KIF17, KIF3C, KIF5C, KIT, KL, KLF12, KLF8, KLF9, KLHL29, KRT8, L1CAM, LAD1, LAMA2, LAMA4, LAMB3, LAMP5, LARP6, LAYN, LBX2, LDB2, LDB3, LDLRAD4, LDOC1, LEPR, LGI2, LGI4, LHFPL6, LHX6, LIMS2, LIN7A, LIX1L, LMO3, LMOD1, LONRF2, LOXL4, LPL, LRCH2, LRIG1, LRRC17, LRRC2, LRRC56, LRRN2, LRRN4CL, LSAMP, LTBP1, LTBP3, LTBP4, LYNX1, LYVE1, MAF, MAGEE1, MAGEH1, MAGI2, MAMDC2, MAMLD1, MAN1C1, MAOB, MAP1A, MAP1B, MAP2, MAP6, MAP7D3, MAP9, MAPK10, MAPK11, MAPT, MARVELD1, MCAM, MCC, MCIDAS, MCTP1, MDFIC, MDGA1, MEF2C, MEIS1, MEOX2, MFAP4, MFSD2A, MGP, MICU3, MID2, MISP3, MITF, MKX, MMP16, MMP24, MMRN1, MMRN2, MN1, MOXD1, MPDZ, MPP2, MRGPRF, MS4A2, MSRB3, MST1R, MTCL1, MTCL2, MTSS2, MUC13, MXRA7, MYADM, MYCT1, MYEF2, MYH10, MYH11, MYL9, MYLK, MYO5B, MYOCD, MYOM1, NAALADL1, NACAD, NALCN, NANOS1, NAV3, NBEA, NCALD, NCAM1, NCAM2, NCS1, NDN, NDNF, NECAB1, NEGR1, NES, NEXN, NFASC, NFATC4, NGFR, NHSL2, NIBAN1, NID1, NIPAL1, NKD1, NKX3-2, NLGN2, NLGN4X, NME4, NMUR1, NNAT, NOS3, NOVA1, NPR1, NPR3, NPTXR, NR2F1, NRP2, NRXN2, NRXN3, NTN1, NTN4, NUDT8, NXN, NXPH3, OBSL1, OGN, OLFM1, OLFML2A, OLFML3, OMD, OPLAH, OSBPL6, OTUD7A, OTX1, P2RY14, P3H2, PABPC4L, PAK3, PALD1, PALLD, PALM, PALM2AKAP2, PALMD, PAMR1, PAPLN, PBX1, PCBP3, PCDH17, PCDH18, PCDH7, PCDH9, PCDHB10, PCDHB12, PCDHB4, PCDHB5, PCDHB7, PCDHGA2, PCDHGA6, PCDHGA9, PCDHGB5, PCDHGB6, PCDHGB7, PCDHGC3, PDE10A, PDE1A, PDE1B, PDE1C, PDE2A, PDE3A, PDE5A, PDE7B, PDE9A, PDGFD, PDGFRA, PDK4, PDLIM3, PDLIM4, PDLIM7, PDZD4, PDZRN3, PECAM1, PEG3, PGCKA1, PGM5, PGR, PHACTR1, PHLDA3, PHLDB2, PHYHD1, PHYHIP, PI16, PIEZO2, PINLYP, PKIA, PKNOX2, PLA2G4C, PLA2R1, PLAC9, PLAGL1, PLCH1, PLCL1, PLEKHA4, PLEKHG6, PLEKHN1, PLEKHO1, PLIN4, PLN, PLPP7, PLPPR4, PLS1, PLSCR4, PLXNA4, PLXNB3, PNMA8A, PODN, POPDC1, POPDC2, PPP1R12B, PPP1R14A, PPP1R3C, PPP2R3A, PRDM5, PRDM6, PRDM8, PRELP, PREX2, PRICKLE1, PRICKLE2, PRIMA1, PRKACB, PRKAR2B, PRKD1, PRKG1, PRKN, PRR15L, PRSS23, PRTG, PRUNE2, PSD, PTCH1, PTCH2, PTGER1, PTGER3, PTGES3L, PTGFR, PTGIS, PTGS1, PTN, PTPN13, PTPRD, PTPRM, PTPRS, PXDN, PYGM, PYGO1, RAB19, RAB23, RAB34, RAB3C, RAB40B, RAB6B, RAB9B, RAI2, RAMP1, RAMP2, RAMP3, RASD2, RASGRF2, RASIP1, RASL11B, RASL12, RASSF8, RBBP8NL, RBMS3, RBP1, RBP7, RBPMS2, RCAN2, RDX, RECK, REEP1, REEP2, RELN, REM1, RERG, RFTN1, RGL1, RGMA, RGS2, RGS4, RGS5, RGS7BP, RGS9, RHOB, RHOBTB3, RHOJ, RHPN1, RHPN2, RIMKLB, RIN1, RIN3, RNF150, RNF180, RNF217, RNLS, ROBO1, ROR1, ROR2, RORA, RRAD, RSPO3, RTL5, RTL8B, RUNDC3B, RUNX1T1, RYR2, RYR3, S1PR1, S1PR3, SACK1B, SACK1H, SACS, SALL2, SAMD11, SATB1, SBSPON, SCARA3, SCD5, SCG2, SCG5, SCN1B, SCN4B, SCN9A, SCRG1, SCUBE1, SCUBE2, SCUBE3, SDK1, SELENOM, SELP, SEMA3A, SEMA3C, SEMA3D, SEMA3G, SEMA6B, SEMA6C, SEMA6D, SERPINE2, SERTAD4, SETBP1, SFRP1, SGCA, SGCD, SGCE, SGIP1, SH2D3C, SH3BGR, SH3BP1, SH3BP5, SH3RF3, SHE, SHF, SHISA3, SHISA4, SHISAL1, SHROOM4, SIX2, SLC10A5, SLC14A1, SLC16A4, SLC16A7, SLC22A17, SLC24A3, SLC27A2, SLC2A4, SLC33A2, SLC37A1, SLC45A1, SLC4A11, SLC4A3, SLC8A1, SLCO2A1, SLCO4A1, SLIT2, SLIT3, SMAD9, SMARCA1, SMARCD3, SMIM10, SMO, SMOC2, SMPD3, SMTN, SNCA, SNCG, SNED1, SNRPN, SOBP, SOD3, SORBS1, SORBS2, SORCS2, SORD, SOWAHB, SOX15, SOX17, SOX18, SOX5, SOX7, SPACA6, SPARCL1, SPART, SPEG, SPON1, SRPX, SSBP2, SSC5D, SSPN, ST6GALNAC3, ST8SIA1, STARD10, STARD13, STARD9, STK32B, STON1, STUM, SULT1C4, SV2A, SV2B, SVEP1, SVIL, SYN1, SYNC, SYNE1, SYNGR1, SYNM, SYNPO, SYNPO2, SYPL2, SYT11, TACR2, TAGLN, TAL1, TBX2, TBXA2R, TC2N, TCEA2, TCEAL3, TCEAL7, TCF21, TCF4, TDRP, TEAD2, TEK, TENT5B, TESMIN, TFPI2, TFRC, TGFB1I1, TGFB2, TGFBR3, THBD, THBS4, THEM6, THSD7A, TIE1, TIPE3, TJP3, TLCD5, TLL1, TMCC2, TMEM100, TMEM108, TMEM121, TMEM130, TMEM150C, TMEM184A, TMEM200B, TMEM45B, TMEM47, TMEM88, TMOD1, TMT1A, TMTC1, TNC, TNS1, TNS2, TNXB, TOX, TPBGL, TPM2, TPRN, TPSAB1, TPSB2, TRABD2B, TRIL, TRIM6, TRO, TRPC1, TRPS1, TSC22D3, TSHZ2, TSHZ3, TSPAN11, TSPAN13, TSPAN18, TSPAN2, TSPAN7, TSPYL5, TTC28, TTLL7, TUB, TUBA1A, TUBB6, TUSC3, TXNIP, TYRP1, UBE2E2, UCHL1, UNC5C, USP51, VAT1L, VLDLR, VSTM4, VWF, WASF1, WASF3, WFDC1, WNT2B, WNT9A, WSCD1, WTIP, WWTR1, YPEL1, ZBTB16, ZBTB20, ZC3H12A, ZCCHC24, ZDBF2, ZDHHC2, ZEB1, ZEB2, ZFHX4, ZFP28, ZFP82, ZFP92, ZFPM2, ZKSCAN7, ZNF135, ZNF154, ZNF331, ZNF345, ZNF354C, ZNF366, ZNF382, ZNF385D, ZNF415, ZNF423, ZNF467, ZNF471, ZNF483, ZNF518B, ZNF521, ZNF568, ZNF570, ZNF626, ZNF649, ZNF660, ZNF662, ZNF677, ZNF71, ZNF829, ZNF853, ZSCAN18
Column: Table_5.xlsx-Table_S5_Turquoise_network_nod-toNode
Caption: build a scale-free network, the power of β = 6 (scale free R2 = 0.8**5**)  Turquoise network nodes in WGCNA  Click here for additional data file

Paper: PMC8502965 (part 2 of 2)
